Gene lists read by software from the paper's tables and supplementary files (Rummagene). Names were converted to human gene symbols, whatever the organism studied; row order is not kept.

Genes (2398): IFNK, EPB41L5, TRH, ITGA1, NEK2, ERP27, CUL1, LRP5, APAF1, YIPF6, HLA-DQA1, USP9X, CTNNBIP1, GALNT2, CORO1C, ALDH9A1, MKKS, FBXO5, INTU, ALKBH2, ELANE, PRKAG2, EGFR, EP300, SLC9B1, GNA15, SKIL, CXCR6, CASP8, CHPT1, RPL21, EIF4B, C6orf89, CCKBR, GBA1, GPRC6A, OR5H2, NDN, NTRK3, SOX9, CDON, TUBB4B, XBP1, MYLK2, ADAMTS16, TRIM68, PALM, UTP15, CDC16, RASD2, CLVS1, HTR3A, CYP8B1, GAB1, H3C12, ATP8A2, POM121C, CTF1, DVL2, HOOK2, PIAS2, GDI1, HADH, SLC36A1, NAA25, CPEB4, WT1, MAP3K8, KIF25, CIRBP, SLC16A7, SET, POLD2, CRYAA, DDAH1, COL17A1, C8B, KLHL41, DYNC1H1, SETD2, PARD6A, VPS36, MMP15, COL2A1, ATP8B4, ABCC3, METTL13, HES1, CBFB, SOD1, APOM, MRPL20, ORC2, RAD21, TAF1, PLCG2, DUSP7, SLC6A20, P2RY12, HHEX, FOXP1, HLA-A, CLTB, ACVRL1, S100B, SLC15A4, SHC1, ZFPM1, ARHGEF11, VANGL1, IGFBP2, FAS, RBL1, CDCA5, GMPS, CCNH, TIE1, SHC2, SNAI1, CHD7, RGCC, SGO2, PI4KA, IFI27, PCSK5, PTK2B, POLG2, LPGAT1, DNASE2, PPP1R15A, PSMD11, CLEC4D, NDRG4, ALK, CTSB, PDE5A, PIK3R1, SPHK1, OGG1, FGFR1, CACNG2, MECP2, MBNL3, CHRNB1, PRKAR1A, NFATC2, FCER1G, NPL, CD86, RCOR1, VDR, KDSR, AGTR1, OBSL1, ESM1, PDHX, NUCLEOLIN, SIGLEC1, ADRA2A, IVD, ZSWIM2, DENND5B, SIRT1, IL17F, ABCC9, HSD17B12, SFTPC, LIG4, NR4A3, PLAUR, OR8B4, AASS, LTBP1, ID3, TNFAIP3, RPL24, ENTPD5, VAMP7, YWHAZ, COA3, RPL23A, ALOX5, BCR, TEX14, SLC9B2, PUS3, GSK3A, EXT1, RAPGEF3, TUBB1, GCG, DNAH9, CARD11, MRPS34, SH3KBP1, PIBF1, APH1A, FMNL3, RCHY1, NT5C, ANGPTL4, WDR5, EN2, HADHA, ARFGEF1, CHST9, VAMP5, STEAP1, CADM4, ANGPT4, FSTL3, PSMD3, TWIST2, ACVR1B, CD70, RUNX2, PYDC1, GRIN2A, DHX9, HOXA2, OSR1, WWOX, ACACB, RPS7, ING2, PSME1, MCM3, IDE, PAN2, GOT2, MRC2, VSNL1, TERT, CYP2A7, PLA2G4F, TIMP2, GANAB, MAP3K11, TLR2, CHRNB2, KCNK3, CALCRL, SUCLG1, PSMB9, BDNF, SYTL1, SOCS6, IFT56, H3C11, NPHS1, PIWIL2, PLCB1, MGLL, HPRT1, KLRC4-KLRK1, PRAME, ARHGEF18, ST3GAL1, MARCKS, BMP4, SHOC2, E2F7, SLC36A2, ZNF35, MEOX1, GDF9, CACNA1A, MRPS6, CHD1, MICALL1, PIGR, TACR3, MAP3K10, KNL1, PPM1F, CHFR, TRAK2, PRKAG3, PAQR6, NUP58, MAOB, ATM, TRAF2, BRCA1, ARCN1, IL19, MEIOB, TRAF3IP2, KBTBD2, PTGS1, SYNGR4, ADRB3, MDGA1, EXOC5, NT5C1A, WNT3A, MYD88, IFNE, BACC1, LPAR4, MAFB, SC5D, CCAR2, KCNIP1, ANXA2, FAM20C, FBXW7, PRICKLE1, LRRC4, NECTIN4, TGFB1, C1QTNF1, NME9, GAL3ST3, MC3R, TLX2, CD52, CNOT12, PRNP, SRF, SPTBN5, APCS, CCIN, PDX1, MAP3K12, MRPS5, GATA1, FMN2, BBS4, LYPD3, SIN3B, BCOR, LCMT1, BCL10, GBGT1, FKBP10, MYLK3, FOLR2, PHKB, DCLRE1B, MMRN2, DMAC2L, BMPR1A, CCR2, GNAS, UGT1A7, FYTTD1, UBAP2L, ATP6AP2, P2RX2, PSMC3, NPC2, DUSP5, CLEC4M, RAMP2, DBT, ENO2, PAX2, UBA7, LAMB2, CNTN4, NTN1, PFN1, SPTBN1, CELA1, PLA2G12A, TSFM, CDYL, AQP1, RFX6, HP, CDKN1B, SLC2A13, TRIM24, MMP13, KIF19, PLK2, P2RX7, UBA52, GCH1, LPAR3, FIGNL1, PAK6, RPLP0, SLC26A2, DIO1, TP53, SLC30A2, SYNC, NDUFB2, TICAM1, B2M, FXYD2, PIGX, SLC7A11, PFKL, GTF2H3, ABCC1, NLRX1, ALDH8A1, MTMR7, ABHD2, CASP8AP2, SOS2, SGIP1, CXCR5, VAV3, RPS11, MAD2L1, BMERB1, FN1, ATP6V1E1, VPS28, TJP1, PRKCQ, SLC5A6, SEC24B, SCO2, PDE1B, LCE1D, IL1B, RAB5A, SLC34A3, AURKB, ITPKB, C1QTNF7, CENPF, GOSR2, HNRNPA1, ADCY3, PPM1A, MTA2, HOGA1, APP, INS, TACR1, PFKFB4, PSAP, TBC1D10C, SYCP1, MAPRE1, SMOX, PPIH, HNF1B, UTS2B, NRP1, H2AC4, SERPIND1, ATP5PO, CHST13, ACE, AMER1, NTRK1, AQP2, POLH, CEBPG, ADGRB1, PLN, MAS1, TRIM21, NEIL2, INSM1, ZHX2, SPAG5, ADAMTS8, PSMC1, KCNH3, TBX20, TCF7L1, BID, SCN1A, SF3B4, PARVA, MOV10, TICAM2, KASH5, FAM110C, JAM3, H2BC21, TMED2, CRY1, TGFB1I1, HEG1, CAV3, TULP2, PCGF2, SERPINA3, DUSP1, SLC6A12, SLC6A1, BCL2, KATNB1, CSNK2A1, STAP1, GRIN1, GTF2E2, PLEK, EXOSC6, MMS19, DNAJA3, ELAPOR1, CTDP1, CLCA1, RARB, P2RX4, ERI3, NMNAT2, IL2RB, DLL1, MRPS18C, LSS, SLC30A1, DGKB, TGFB3, CTSG, EGR1, SLC37A1, IFNA5, CYB5A, DUSP23, TAS2R9, PSMB5, SELL, TBX5, METTL2B, RPS15A, SLC16A11, FZD2, CD81, MSX1, HPN, CAPNS2, NCAM1, ENO3, PSMB3, FGG, BAX, ITGB3, DECR1, HDAC2, HASPIN, PDCL, SETMAR, GLG1, PHF6, SEC61A2, SEC22B, GPR68, BAMBI, GNAI3, EDN3, SLC6A14, NDUFB6, PSMD8, MMP14, PSME4, ERCC2, UBB, NLGN2, RAB6A, ADCY9, LANCL1, HMGCS2, FDX1, RAD50, MAPK8, CATSPERB, GPX2, IMPACT, MAP3K7, KYAT1, GCK, MYL7, MAP2K3, FGF13, SREBF2, CSF2RB, UGT1A1, PPP3CA, FBN2, PARP8, SYT14, MTNR1A, CYB5R1, CHAT, SCARF1, ROM1, FITM1, RS1, PHF8, WDR82, CASP10, POLR2E, LRP8, CDK5R1, GPX3, KCNK4, XCL2, AVIL, MX1, PDK2, KMT2A, FGF10, CLASP2, SLC13A3, TAF5L, CBR3, SS18L1, PAG1, TFAM, CD36, ATP13A5, PUM2, HDAC6, PSME2, GRIK5, MYCN, SLC45A3, PITX2, PLPP7, TAF1L, EPS15, ADA, KCNA7, RNASE13, GNB5, CDC45, CTSV, TRIM6, POTEE, XCL1, NDUFS5, CBLC, PSMA5, TSHR, PGAP2, CNOT8, HDAC1, ITGA3, PTHLH, SLC52A1, ATP6V0A4, HAX1, USP1, METAP1D, CAMK2B, IGF2, NTF4, GLRA2, RPL9, EFR3B, HOXB2, COX8A, CIMAP2, TBC1D30, MIF, HEY2, PEX12, UBE3A, ETS2, PCOLCE2, CXXC1, CXCL8, PRIM1, RNASE12, MBTPS2, ARID1A, KLF13, DDT, HACD1, RACGAP1, LRFN3, NOL3, FOXB1, IQCF1, SNCA, CBARP, EZH2, GP1BA, GJA10, TRPC5, SUMF2, ALPL, PTCH1, YWHAG, GPAT4, SRSF1, SEMA7A, DDX55, MAT2B, SDC4, SPINK13, FGF5, PLA2G1B, UBA1, HLA-E, WNT5A, GDF10, UCP2, SLC44A5, E4F1, NKX3-1, FEZ1, NR5A1, RNF220, MRPS24, STOM, DTNBP1, RNF34, PYDC2, TRAF3, RABGEF1, RELA, MSH2, GPC6, PRKACA, NKX3-2, HYAL2, HS6ST1, DOK1, PDGFC, MMP20, YWHAB, TMC1, VLDLR, ZNF451, TPH2, RFLNA, FGF9, ANGPT1, XRCC5, ANOS1, INCENP, SEMA3E, ATF2, ST6GAL1, HSPA6, ATP7A, FGF8, DTYMK, COL3A1, LAMB3, HRAS, PSMA6, SHISA6, METTL15, JAG1, PRKCA, NTS, FHL2, KIT, LUC7L3, SPACA4, CD163L1, SAA1, MRPL45, LRRTM2, AKR1C3, IL13RA2, ATP1B1, BLZF1, PRKACB, CYP21A2, PLCH2, NODAL, SERPINF2, CYP27B1, CRTAM, PKHD1L1, CATSPER3, OTUB2, GTF3C4, C5, NSD1, LAMB4, ATP5F1D, ECT2L, SORL1, FURIN, KRTAP4-9, AKT2, DCLRE1C, GGH, B3GNT9, CASP1, EPHB2, ALOX12, DENND1A, ADAM10, TLN1, BRK1, TUBB, ADPGK, HSCB, NANS, NAPA, STK4, PDXP, SGK2, PDGFA, ZNF716, H4C13, EPN3, GMPR2, MVB12B, FRY, CEP55, STRADA, PDPK1, FBXW8, RBL2, EIF5A2, CHAF1B, DSC2, SHANK1, GATA3, SYT3, MUTYH, CYP1A2, IRF8, PML, UNC13A, CD3E, AAMP, BAG4, CNOT11, NMS, GAB2, SRR, APOA5, HES5, NOB1, OXCT2, TNNC2, CWC22, PTH1R, AP1M1, H2AC6, PPP2R5C, PTEN, SGSM3, KCTD17, SESN2, TNFRSF13C, CNST, LTA, CIAO1, CORO1A, EXOSC2, HOXA11, SACK1G, MFF, SLC25A17, DRD1, MEF2C, ENPP7, FLOT2, DCTN3, CDY1, OSTN, MEF2A, ARHGAP6, KDM1A, SCP2D1, UGT1A5, GLI3, CHCHD10, SRFBP1, AGT, DMD, BET1, CASP7, CASP5, CACNA1E, NUP93, NOX1, SPHK2, HLA-DPB1, RPL7, MAML1, PGM1, NR2F2, PMAIP1, FGB, EBNA1BP2, POLR2D, CALCR, PSMD2, RNASE9, LIAS, PTTG2, HAUS3, WNT9B, HGF, COL1A1, NOG, SGPP2, SLX4, TBL1Y, POLR3GL, SYCE3, PPP1R9B, EPO, RAD51, ADCY6, NFE2L2, ZC3H15, AOC3, SERINC1, SNAPIN, NDUFS2, YOD1, POLR3F, YWHAE, IL36A, CDHR3, RHOA, ATP11C, HSP90B1, LYN, GPRASP3, TFDP1, PFKP, POLE, PCBP2, RDH14, TEX101, RPLP2, RASGRP1, IL12A, NCALD, LMOD1, ATG14, BDH2, OFD1, SLAMF1, STAT3, RORC, STX11, ATP1B2, AGPAT2, UTP14C, NEK1, PUM1, FGF14, A2M, IFT57, POLDIP3, GSTO1, SRP54, H2BC12L, HMGA2, SNX12, SH2B1, DDR1, NOC2L, NOD2, CLEC4G, PIF1, PLB1, YKT6, GPCPD1, FIGLA, AFTPH, ACAP2, ACP5, IFNB1, GHSR, TRPM1, DAG1, SCT, C5AR2, ADAMTS18, MRPL44, CYP11B1, TGS1, PTH, TAB3, DDX23, TNNT1, B3GALT2, CD55, PLPP3, TNFSF4, STRIP2, LGALS14, CIDEB, MYL10, PDE4D, BASP1, PYGM, OSBPL1A, SLC13A1, GNGT1, PDE3B, CYB5R5, NKX6-1, SZT2, MYO5B, MYH10, GTF2H4, SLC30A5, GAMT, CCL18, ATP5MC1, CRK, ANAPC5, ARNT, DNMT3A, CAPN2, GXYLT2, IL13RA1, TMEM64, SAA4, ME1, SLF1, PPP2CB, HS3ST6, SLC25A46, MMACHC, MME, MMP2, SELENON, ADCY7, LRFN4, FFAR3, PRPF38A, RPS27A, ATR, CTNNA2, IL4, MED30, CD24, RNASEH1, LSM7, CBX2, ANPEP, MEN1, PTDSS2, GREM1, PRSS3, SACM1L, WIPF1, OR6K6, AKAP13, RBM22, FOS, STAT5A, OR5M10, CSNK1D, RICTOR, HIF1A, PRKCE, STAR, RAD51C, ZNF830, FOXC2, GLUL, FZD5, NKX2-8, DNMT1, SLC11A1, PROS1, CNOT1, HLA-DRB5, CSGALNACT1, QRFP, MACC1, SERPINH1, DAB2IP, SCRT2, HSPH1, HEXB, NELL2, SHOX, LGALS9, TTN, ME2, RIF1, JPH2, SPART, ABHD5, AKR1D1, EPHA2, GFI1, TIAM1, SLC1A6, ARPC2, HARS2, SMARCC2, LRP6, SIRT2, DUSP3, USP19, ANXA9, PDK1, SMO, PSMB10, ZPR1, RYR2, ATP6V0D1, IL9R, GABARAPL1, CTNNB1, CAD, MED16, SPTAN1, MIGA2, GH1, SOX2, H2BC3, APEX1, PEX14, S100A7, JUN, ITGA11, DNAJC9, PSMC2, CAB39, CDH13, HEPACAM2, NDUFA8, PRKCH, SYT4, TFDP2, BCL2L11, GPR143, HYOU1, AHCYL1, HRH2, RAF1, CLN8, ADCY1, ERAP1, SLC35B1, HMGN3, CSF2, TNFRSF1A, PRPS1L1, TRPA1, ATP1B3, DNM2, SREBF1, ADRA2B, FKBP4, HAP1, PTPRN, PAX6, CELF6, UBQLN2, SMN1, CASP3, ID2, HOXA7, CNTN2, KLK6, FAM153A, NAA16, RBBP8, MXD1, CXCL12, RNF4, H4C8, PLA2G15, CNGA3, SSTR4, PDC, TRPV4, LAS1L, TRIM27, LCE3B, SLC22A4, ADCYAP1, COASY, SEC24D, BMP10, ABI1, ORM1, ADCY2, SETD6, FOXO1, GFRA2, SPAST, GJA1, GPR152, LBP, SETD7, PITPNA, FZD4, TLE1, MMGT1, KCNJ11, GRIA3, BTBD8, PTGER3, YWHAH, CALM2, PSMA7, ZC3HAV1, UBASH3B, SH3BP5, ZP4, SEC63, RNF8, BAIAP2, RPL4, CCT8, NTRK2, GRXCR2, SLC27A2, ACSL4, KIFC1, GPC2, EVL, BGN, SORT1, SURF4, PCCB, SRC, RPS3, MAVS, SCARB1, NF1, TULP1, ATP6V1G1, BMP2, SF3A2, TRAPPC5, BCL6, CARS1, TUT7, NXF1, FGFR2, WNK3, SQSTM1, SPTA1, PLEKHG5, RAB27B, H2BC9, ADRA2C, STK11, UBE2G2, SASH3, PIK3R2, AP1S3, CCDC126, GNAI2, SMAD5, ZNF583, CD9, IFNA16, AGO2, SRI, FES, KLK2, BMP5, LBR, RUNX3, TRAF6, IL6, GLYCTK, PRRX1, FOXJ2, GSTA1, HEY1, B4GALT1, PCDHB6, PSMB6, TAF6L, KRIT1, C1QB, DLG1, COL1A2, WNT16, SLC7A3, SLC24A2, ITGB1BP1, APOBEC1, HMBS, WBP2, ATF7IP, GUCA2B, DRD3, DOCK7, COX6A1, MAP2K5, SCIN, CHD4, TRIM9, KRT8, CLYBL, DGAT2, TFAP4, DOC2B, LCN12, LAMC3, DRAXIN, SAC3D1, JAG2, LCP1, LDLRAP1, ICAM1, NSF, PROX1, SLC6A3, HOXB8, SFN, RBMY1B, MYO5A, NKX6-2, GAPDHS, SPEN, USP36, PSMA1, ANXA1, MRPS16, ARFGEF3, CALD1, OPRM1, PPP4C, BRAF, DNAH7, MRE11, GRB2, OPRK1, SEC24A, JARID2, EPHA1, ANXA10, DNAJB4, UBXN8, SLC27A5, OPRD1, ASF1B, TNFSF15, ITPA, TNIP3, CUL4B, NINJ2, BIRC2, TIMM23, CDC6, JAK3, SLC16A2, S100A1, PGK1, RAB8A, CHMP2B, PDCL3, TMEM119, H4C3, MT-ND3, CAPZB, CBX3, CCL3, AKT1, MGRN1, PSAT1, TAF2, ACVR1C, LOXL2, BAIAP2L2, SLC22A16, RPS8, CD28, FA2H, EDN2, TNIK, UBE2D1, DDX3X, ASAP1, ITCH, CEACAM5, DPY30, HAND1, PKD2, DMAP1, EIF5A, RPL15, CEMIP, DAXX, DNAJC13, SGPL1, PAGR1, NUP210, ACOT6, ZNF148, PLCB3, IMPA1, COL27A1, HMGB1, CHUK, BGLAP, DUSP21, SNW1, RORA, CHRNE, STX7, NSMCE2, PTPN6, EPHA5, NDST1, AP2A2, DNAH1, CACNB3, SPG21, INHA, BNC1, BCL3, S1PR1, HNRNPU, CRB1, CD47, PRPH2, EDC4, PLD6, NR3C2, ZDHHC1, PSMD13, MYO1B, GATA4, CFTR, VASP, CCL4L2, NPLOC4, STMN1, FAM161A, TGFBR3, ZFYVE16, TUFT1, XIRP2, GDF11, MET, MRPL41, F2, NOTCH1, TMEM225, BAZ1B, RAN, FASTKD5, BRCA2, SLC17A7, RP2, GSTM2, SH2D3A, F5, NEXN, GABRB2, BMP7, P3H2, MAPK1, RAP1A, GHRL, CWC15, ARRB1, NCMAP, OPA1, KDM6B, PCK1, DYNLRB2, IKBKB, KIAA0753, TRMT2B, SNX10, E2F1, RBPJ, SRD5A1, NELFB, TJP2, ANK3, PSMD5, EIF2AK2, NETO1, TFB1M, H2AC18, CYC1, H4C9, ELL3, PRPF18, ITPR3, SLC6A16, ITGB4, C3AR1, PIK3R5, RPA2, TNFRSF13B, NKAP, PDE2A, PRDM12, ATP2C1, NEIL1, CYP4F2, ARIH1, NFAM1, GRHL2, FER, LPAR1, TNFRSF14, CERS4, CIRSR, SCFD1, NHERF4, IFNA2, TRIM32, DOT1L, ABL2, ROBO2, TOMM5, CYP4F11, UNC5CL, SLAMF6, ATP6V1A, ABCC4, TAF4B, BARX1, PTGS2, TGFBRAP1, DNAJC10, DLL3, PLEKHA2, ACTN1, MYL4, COP1, MAP3K14, ADAMTS1, NTNG2, H2AC1, PIGT, GRIN3B, TRIM63, CCL21, GPD2, MAP3K6, DSCAM, EXOC3L1, C5AR1, ADIPOQ, BCAN, IDO1, SLURP1, DNAJB9, COPB2, DNM1L, VCP, ATP6V1H, IRS2, MAP1B, SOX8, HMGCR, CCL14, NF2, EXOSC8, CHD3, ALCAM, IL22RA2, ST3GAL2, IL2RA, SNTG2, CYP4B1, FPGT, NTF3, KCNS2, LDB2, EIF2AK4, ID1, APOBEC3G, ASCL1, SLC6A4, PRDX3, S100A14, TLR8, RHOQ, CYP26B1, PON3, SRSF6, MVB12A, KRTAP12-1, FOXN3, ANO9, SLC26A5, CSRP3, BDKRB1, ASPM, LDAH, CNOT9, RTN4, ABO, MAP1LC3B, LIMK2, LRRK2, RPS23, POU2F1, EIF4E2, PIK3CB, CLEC9A, CIB1, E2F2, SAMHD1, SNX4, ANK2, ING5, SRSF9, PSMB11, TNNC1, OGFOD1, RAB3A, TAF8, USP22, GGTLC2, ZACN, PPP1R2B, APOA4, PPP1CC, TNF, KCNG3, APC2, LATS1, HTR2A, APC, H4C4, L3HYPDH, SERPINA1, VEGFA, CACNG5, SMYD3, MGAM, FZD10, USP43, FLNB, E2F6, H2AC15, AMT, PCNA, INPP5F, FXR1, EMX2, SDF2, RPL22, STIM2, GALNT1, ADAM18, LIF, NUP54, TOP2A, TRIM25, NPHP4, POLG, ACADL, HMOX1, CELSR3, CUL5, MAPK12, FLT3LG, ZNF205, TYMS, IL31RA, METRNL, ARHGAP5, CASQ2, C9, POU4F1, FKBP3, CD34, TMED7, SP100, CHRM5, CAMKMT, IRF3, HEXA, MAP2K1, SERPINB9, FBXO32, PYCARD, TAF1B, RASGRF1, ATG7, AMIGO1, ADAM8, CD1A, LDHA, CDC73, DCDC2, TACSTD2, EYA1, TIMM10, MTERF4, S100A13, NDUFA9, TATDN2, ASPH, ATP10A, CANX, DIRAS2, DLX2, HTR1E, ACSBG2, DICER1, ACOT1, SEMA4B, DHX38, ZNF16, SOX12, S100A10, WDR81, NAGPA, MBNL1, GALR1, GNG2, SMN2, NDUFA1, CDC25C, PUSL1, PSTPIP1, WASF2, KRTAP4-3, ITGA5, RAD9A, ADAMTS2, CTSK, EGF, TRAP1, MED13, CFHR3, WEE1, KLKB1, APOA1, XPA, DPYD, TXNDC9, EIF2AK1, DOCK1, LZTS1, WNT11, CLVS2, GAS6, ACO1, ITPR2, FBXO31, SRSF4, BCL2L1, PTK7, INHBE, H3C10, HSPA5, SKA1, IGF1, FZD9, NID2, SLC11A2, HLA-DRA, SCD5, ASH1L, CRH, OCRL, ALKBH3, PRF1, ABL1, DACT1, IL22RA1, TECPR1, LDHC, SCN3A, VPREB1, P2RY11, SERPINB10, COQ6, ANAPC2, ATP2B1, CNGA1, CEBPB, ACE2, TAF9, VCAM1, VWF, MT3, COQ7, APOC3, PRKCZ, NDUFAF2, KMT2C, USP21, SIX4, RCE1, CYP11B2, DLC1, HCFC1, PHOSPHO1, LOXHD1, CIB2, P2RX6, BEST3, EIF3A, CAT, EXTL1, KITLG, GABRP, DLG2, JAK2, SUCLG2, CCND1, SOHLH1, KCNE3, DNASE1L3, TAAR2, MCF2, INSRR, PARK7, DCN, APOBEC3D, MLST8, KIF21A, SCPEP1, HAS2, YBX3, PSMD9, RAPGEF2, VHL, PRKCD, CLU, FOLR1, EFNB3, CDC42, RANGAP1, NLRP3, AGXT, SETDB2, SYK, PLA2G2A, MAPKAPK3, SPINK9, MSH3, DCUN1D4, MCM3AP, KCNQ4, EIF2D, CHMP4C, CAV2, UBE2N, FAT4, TC2N, CYBRD1, OLR1, RPS21, GAB3, CFAP54, METTL21A, RBM8A, NUDT12, PRAF2, UQCRHL, UGT1A8, HMCN1, FAIM2, WIZ, RAB1A, GPD1L, FMO2, SLC1A1, SHH, MCM5, FOXL2, DTX4, EPB41L3, NKX2-1, AGPAT1, FGL2, ZEB2, H2AC25, KCNA5, ROCK1, PTPRC, ZW10, KRAS, FKBP1A, USH2A, ECM1, IGF2R, SUGT1, TPPP, NMD3, SLC6A7, CHD1L, BMP15, MIA2, NUP62, CLTC, FLRT2, PHLPP2, ELOC, RAC1, XDH, SLC1A3, EDAR, CHEK1, DISC1, GABRD, PSMD4, SHMT2, TMEM11, STK24, SYT6, CDK1, SAXO6, POMT1, PLAGL1, RAD18, IL10, HDAC4, SSC5D, ALDH3A1, SOX18, ATAT1, MRPL58, PPP3CB, SLC35D1, FRMD6, TBX1, FFAR2, GPX1, KCNK13, TRPC1, TLR7, HNF4G, EN1, GABARAPL2, RPL7A, ENG, PAFAH1B1, RBMS1, ZNF385C, PIK3CA, GPR83, ELMO2, CORT, ATF3, NRG1, GSTM3, FBXO45, LTBR, NOS1, MAPK15, BRSK2, XRCC2, RBX1, PMP22, MYO18B, APOL4, SPN, GAD1, UBE2M, THRA, FCRL5, CDS2, NT5E, ITGAV, CHRNA4, YES1, EML3, CCNB1, ACTR3, HLA-F, KIF20A, CAMKK2, SHROOM2, GOT1, CCL3L1, CYLD, HNRNPK, CLSTN1, RGS14, DYRK4, RPLP1, SYT17, PGAM4, SLC26A3, RAB9B, TK1, TFRC, CREBBP, KCNMB2, POLR2I, MRPL21, TGFBR1, SEZ6, OR6N2, COL6A1, HSPA8, HIPK2, KCNG1, ACOXL, KIDINS220, MSX2, AZGP1, PDE6C, MBOAT2, NDRG3, FOXO3, CD74, EFEMP1, FGA, TWIST1, UGT2B4, ANO6, TPD52, NME2, HEBP2, PFKM, NPFF, SLC4A1, CYB5R4, TP53BP1, TINF2, SKP2, UBC, TNKS, CHEK2, CDKN2A, PITX3, MARK1, CXCL10, LRRC17, BMP6, TP63, SHROOM4, CD300A, HLA-C, NR1H4, CRIP1, ACP4, PPARD, LYPLA1, NDUFA12, SELENOS, LY86, TGIF1, PHF12, NR0B2, PGM5, NEUROD1, ASPDH, NOP10, IL7, TRADD, FADS6, TMEM100, SOS1, IKBKG, KPNA1, AICDA, SPTLC1, CSF1, NONO, ALG13, VPS4A, RACK1, PHF2, N4BP2L2, GTPBP1, HLA-DRB1, ALDOA, HBG2, H3-4, STXBP3, TPP1, GNG12, YAP1, UCKL1, USP17L5, USP20, SUDS3, KCND2, PPIE, UBE2H, MTMR4, SKP1, CGA, PPP2R1A, MYC, ATP6V0A2, RANGRF, FAAH2, CTNND2, ADORA1, MAPT, ARL8A, RIPPLY2, TNFSF13, MAPK7, RAPGEF1, HSD17B11, PRPF6, ALDH3A2, NAA10, MAPK3, PIK3CD, STAT6, DLX5, KYNU, PLA2R1, LEPR, BHLHE40, FERMT3, BUB1, COTL1, FNTB, FKBP1B, SLC10A4, LIG1, OR13H1, VEGFD, PTPN1, MTOR, CAV1, EHMT1, APOE, RPL37, TARS3, HLCS, TH, ECT2, CENPH, LCE3D, ENTPD4, PTGES2, DNAJC19, TXK, ARV1, PRKAA2, STK3, BCAR1, KCNC1, BNIP3, SYCP3, ELOVL1, PPIA, ACTC1, KCNJ10, CFHR1, CDK5, PRKCB, PDGFRB, INHBA, ARHGEF16, CHRNA2, NFKBIA, CNTNAP2, CCL22, BECN1, BCL9L, TOMM7, ADAM9, AAAS, IFT52, IL21, SND1, TBCD, GHRH, HSD17B4, TRPV6, CTNNA1, NFKBIL1, ZMIZ1, IFNW1, KCNQ1, AQP3, ATP2B4, CCL26, RPTOR, UQCR10, CCL5, SAXO1, PLD2, NFATC1, C3, NDUFV2, CH25H, WNT1, MYL2, CAMK2D, TNK2, DDX5, AKR1C2, RELN, PKMYT1, NCSTN, NRK, ADH1A, SFRP1, GABRA1, RAP2A, TAS2R45, PEX26, DHX32, PIK3C3, PRLR, ADGRD1, ILK, C1QBP, DPPA3, DNAJC28, FETUB, OR8B12, LPIN1, RPL12, BLOC1S1, FLCN, SLC25A32, ATP4B, P4HB, INSR, SCN1B, PTPRS, F9, RNASE2, PABPC1L, GLTP, SMAD3, IL18, EIF1AX, TEX15, TLR4, TMEM120A, CEP41, PPOX, FGFR3, TFEB, NAT2, SYNGAP1, CCT6A, VEGFC, PGLYRP2, SEMA3A, SYTL3, CPLX2, CHL1, PPAT, USP47, CALM3, ZFYVE9, IFIT5, NUDT9, TAF9B, IZUMO1R, M1AP, PTK2, CRHR2, TCF7L2, TBX3, DPM3, DYNC1LI1, OR51A7, RAB21, GRM1, SLC22A17, STAT5B, FABP4, TTC9C, MRPL17, FARP2, SLC26A6, SNAP25, GRIA1, PRKAR2B, HOXD8, NUP133, IL20RB, BDKRB2, RPS29, SKA3, BAD, SERPINB2, CLP1, TNP1, GNB1, TNFRSF8, ACOT11, ACTG1, CDC26, CACNA2D4, FIG4, SCN7A, TNFRSF4, ESR1, SOX11, NUDT19, SMAD4, RAE1, COA1, ANK1, NBN, HFE, JMJD6, CCL17, PNPLA6, CLIC1, CPT1C, TIRAP, CNOT6L, SHANK2, GPER1, OASL, MACROH2A1, PLCB2, CARM1, EPM2A, DAGLB, PKD1, F11R, PSMB8, CARD8, ALB, CYP51A1, CLEC1B, DIAPH1, ORC4, FADS1, ELP4, FSCB, PSMD12, PADI3, FGF2, CP, PTGES, SDC1, SPATA22, ENKD1, DDR2, ITGA9, DNAAF2, RO60, MAPK14, MTNR1B, XRCC4, USH1C, CACNA1S, SUFU, RIN2, MACF1, AXIN1, THEM4, SPINK6, BAHCC1, NUDT4, HSP90AB1, MAGEL2, ATF6B, ALDH2, ATP1A2, ARRB2, BAK1, LILRB1, FOSB, SLC38A3, TMEM63A, OSGIN1, RNF6, RARA, GNG3, SERPINA12, OR6C2, GPC5, REV1, NDUFA11, TNFSF9, INSIG2, EBF1, FUT8, IL4R, IL1R1, CPD, RRM2B, PBX1, STEAP1B, VBP1, LFNG, LIFR, FXN, NOCT, EML1, EFNA5, NOS3, ZIC1, PCM1, CBL, SLC9A7, EDNRA, BIRC5, APOA2, NDUFS4, HCRT, TBC1D13, ITGB1, SELE, PCSK9, NIPAL2, JAK1, EDNRB, ERCC1
Column: pone.0200003.s006.txt--ADH7

Paper: PMC6049916 (part 5 of 145)
